Paper: PMC12729829
Gene lists read by software from the paper's tables and supplementary files (Rummagene). Names were converted to human gene symbols, whatever the organism studied; row order is not kept.

Column: audiolres-15-00169.nxml-Table_2-Diagnosis
Genes (5): CDH23 USH1C MYO7A ADGRV1 USH2A
